Source: Rummagene, which extracts columns of genes from supplementary tables. Genes are given as human symbols even where the study used another organism, and not in the table's order.

Genes (1882): SLC35D2, HECA, DDX55, RASAL3, TTLL9, TMUB1, PGM3, ZNF518A, MORC2, CLDN11, NIPSNAP1, F7, TOP3B, PREPL, NIPSNAP3A, OR7C2, CD86, DYNLT2, POLR2C, TXLNB, AKAP8, WIZ, ERLIN1, VTA1, GABRR2, MIX23, PDCL3, FOXN2, SIX3, PDE5A, FAM168B, MTUS1, DNAH5, TMEM38B, ADGB, UBOX5, CCDC157, ATPSCKMT, CHMP7, TPM4, PTPN20, UBE3C, RRP1, PLEKHA1, PSMB1, PDCD11, SNTA1, RASL10A, LIPK, ASCC3, PITPNB, SLC12A3, TBC1D10A, BDH2, THOC5, STX2, PRIMPOL, C5orf52, FAM241A, STX11, TGFBR1, UBE2L5, SYNPO2, CENPE, MED15, PALM2AKAP2, C22orf31, ACAD10, FASTK, KIAA1671, POLE, TMEM200A, PGAM5, PTCD2, XBP1, BBS12, HPS6, OGFOD1, PPP3CC, ENPP6, ABCG5, APOD, PSMC6, MED26, SPOPL, IRF2, PRIM2, DMTN, ZNF135, MYLK2, UNG, GTF2A1L, ALG3, TM9SF3, PRKAB1, MX1, CDC5L, RAD21L1, CFAP410, LIMK2, PLA2G7, NCKAP5, ANKRD1, VPS54, BCR, MCM8, YEATS2, CCAR2, MTRF1L, ARHGEF38, KLHL24, SFSWAP, ERLEC1, ANKRD13A, CTNNAL1, MAPKAPK5, MMP15, AIFM3, GFRA2, ADGRG5, OTOL1, BUB3, SLC52A3, TCERG1, CXCR2, FAM3B, SPAG16, ACYP2, RPL22L1, ESYT2, PTPRE, GRXCR2, AGAP3, TGDS, UPB1, GPR45, MAP4K4, NDRG4, GLI2, SIGLEC1, MVK, CALHM3, LPL, TRDN, ASF1A, SERINC1, VPS8, OR13F1, BPIFA2, SFI1, NUB1, LEF1, ISCU, KMT2C, MMP21, PRNP, SLC2A2, BANK1, ANKRA2, DST, NHEJ1, SLC7A4, HIRA, CNOT1, ATP2A2, MYO18B, VPREB3, EIF4EBP1, CFAP36, CBFA2T2, PCGF5, ZC2HC1B, LRRC27, PRDX3, LRP2BP, CASTOR1, REPIN1, NOTCH3, MEIS1, PGR, ULK1, CCDC170, FGFR2, ASB3, LGI1, NEFH, KCTD16, PROC, AIMP1, ABCG8, COQ9, LCOR, NCBP2, HCRTR2, LTV1, RAB1A, OSM, PAX2, DNAJB11, TBX5, OSBP2, SUFU, ZAP70, ACTR2, LIPH, PPM1L, SYTL3, DUSP15, WDPCP, OGDHL, ATP6V1G3, TBC1D9, TANGO2, ANKRD66, PRLHR, DEFB119, HVCN1, UBE2J1, PLPP5, POLR3D, UBE2QL1, PITPNM2, PDLIM5, NKX2-3, RSPH1, GRK1, RNLS, SH3RF2, GTF2H5, CIAPIN1, TMEM41A, TMEM151B, ATXN2, IL21, CATIP, ZNF782, TAF1D, PPP2R2A, NOC4L, SOCS5, DOK4, PCDH10, OGA, PISD, LRP11, SEC14L4, SNX25, GPR151, EXOC6, THAP1, RAB20, STOX2, ADAD1, SLC8A1, DHX32, CCT8L2, RGS10, MYO7B, CLVS2, RARRES2, DRG1, NCAPG2, PGLYRP2, CITED2, ABCA12, ABCC5, EML6, FZD10, ZNF74, TRIAP1, SNPH, ABCG1, DTX3L, SCARF2, MAST4, SFTPC, CIP2A, GNAZ, CLTCL1, LRRC75B, ARMH3, RRH, LPCAT2, USP38, DAO, FERMT1, LZTR1, DOCK5, TUBA4A, UROS, HPSE2, FGF17, ADAM7, ADAM9, ABRAXAS2, TAGAP, SOS1, STXBP5L, TDRP, SPTLC3, PTPN3, VIP, THSD7A, PLAT, CAMKK2, MMS19, KCNMB2, ENPEP, COX17, DEPDC5, CYP4F22, EIF4ENIF1, UQCR10, CHUK, CUTC, DVL3, PCP4, SENP2, SLC1A4, HCLS1, HABP4, RBP4, CDK7, TBCCD1, C10orf120, MX2, RSPO4, GPR33, SHLD1, STC1, TEKTL1, ZNF775, IL15, TMEM178A, GINM1, CREG2, HACE1, GIMAP4, GALM, TIAL1, CNPPD1, CIB3, GOT1, AP5S1, RFX8, PSME3IP1, MTRFR, LPAR1, CPN1, TSPAN5, BPIFA1, MCCC2, CCNJ, ZNF268, MSH2, TBC1D8, ADARB1, MGAT4A, PCDH15, CMBL, CDC45, KCNA1, SLC39A14, BAG2, TMEM245, GALNTL5, ARFGEF3, GSR, CHRNA6, TENT4A, HIF1AN, HPS4, GRIN3A, PPP1R3C, GPR156, TLR3, ADGRF1, POFUT3, LAMP5, SHOC1, SFRP5, PLEKHG1, TULP4, PARP9, FABP7, DDRGK1, KNTC1, F11, FANCC, TRAPPC10, SLC67A2, F10, SLC35F1, BPIFB2, RGS17, SRSF9, IL2, SCAF8, TMEM239, LMAN2L, DRC11L, TMEM39A, COL15A1, CRTAC1, DERL3, VSIG10, INPP5J, NAALADL2, MAPK8, ASB10, PDRG1, MAP4K3, NOCT, RNF20, SLC39A8, RND3, TRIML1, PCDHB1, PDLIM3, MRPL14, ARHGEF28, SLC25A27, CEP162, MEI4, FBXO40, GOLGA3, STK16, PRND, GET3, SMARCB1, TTLL4, TEX36, ABCF3, ADRA1D, AMER3, CAMKMT, CYP4V2, OXT, GIMAP7, OGFOD2, CARTPT, MMAB, TXNDC8, HPD, MTFP1, HINT3, ADAMDEC1, ENTPD4, ECT2, CNOT11, ACTR3B, TAF7, LAMA2, GAS1, HOOK3, GRK5, CNNM1, SORCS1, DKK1, NDFIP1, SHPRH, POLB, IWS1, ACTRT3, TCIM, FGF2, HTRA4, FSHR, ANKLE2, ADPRH, LHCGR, HSCB, ASH2L, NDUFV3, TMEM176A, RSPH14, SGMS2, PCM1, RNF150, CEP85L, LRRN4, C10orf71, PES1, ETNPPL, GUCD1, CXCR4, CORO1C, TTI2, CCDC25, DNPEP, TFF1, ACTL7B, CLRN3, SPEG, YDJC, METTL14, OTULIN, TCHP, CCDC62, FOXN4, RPL39, COL25A1, ATP11A, ASCC2, RNF25, MTMR3, TRAT1, TCN2, PTPRN, ILDR1, KATNA1, NDST3, RWDD2A, INPP4A, KANSL3, EIF2B1, EPHB3, FAM120B, MGAT4D, VPS16, REL, TNFSF10, FAM24B, ACADSB, SFRP1, SLC25A37, IRAK1BP1, PTPRC, LIMS2, LDB1, RSPRY1, SLC35E4, NOX3, EGR3, NKX6-3, VWA3B, DPYSL3, GINS3, ETAA1, TBX3, PLBD2, SLC15A2, EEF1B2, TAB2, PRSS35, PRSS12, FAM184A, UPF3A, ALDOB, RILPL1, MED17, HMGN1, HSD17B3, SPTSSB, PHYHIP, BPIFA3, ANKRD6, COMMD1, CPXM1, CSTB, INSYN2A, SELPLG, PIK3AP1, SLK, NOAZFP, AP3M2, DGCR6L, PPP1R14C, GBF1, RHOBTB2, SDF2L1, HSP90AB1, PCDHB15, WNT6, DNAH10, FANCL, CCDC179, DIAPH1, OR2K2, LZTS1, TAOK3, FCHO2, DCPH1, GPBAR1, STAR, EFEMP1, CYP39A1, OR13C8, PITX2, ARHGAP19, WDR5B, HTR7, LIPJ, GPR17, FETUB, FHL2, TMEM247, FGL1, UTRN, KIFC3, TAF9, CTSL, CLDN24, TGIF1, CFAP58, LIPF, FAS, PIK3R1, EBF4, TCERG1L, CASP3, PURG, DCUN1D2, ZNF10, CENPW, TIFA, STK32A, BPIFB1, BMP2, GPR180, FOXI2, PRKAG3, DOP1A, HDAC3, DRC5, MAML3, PCDHB2, TACR3, GOLGA7, RHOF, GFRA4, FAM204A, MT2A, ADGRF4, ZBTB2, SRD5A1, RRAGD, SEC14L2, MASP1, SEC61B, POU4F3, ICOS, NOC3L, MTRR, CALR3, TRA2B, KAT6A, RWDD4, FNDC3B, NSMCE4A, ENPP4, PARL, L3MBTL3, TBC1D12, SLC25A1, CRYBA4, DES, MRPS26, CASP6, AIRE, PARP15, SMOX, GIMAP2, PSMF1, GPR26, MORC1, LGI3, ANGPT4, KIF3B, ADAT2, LIPM, NRG1, MAK16, CIT, PARG, EPHA7, CXCR1, PDXK, KNG1, CTDSP1, MGST2, NLRC5, IDO2, EML4, ZNF596, TFCP2L1, TGM3, SRSF7, ACTR1B, RNF146, NCOR2, HELT, RIMBP2, TRIML2, XDH, MDH1, PIGX, PTPRA, PIK3IP1, ANKRD10, PDLIM2, TCTN3, BEND6, ZNRF3, MGARP, AP1AR, MT3, RAB11FIP2, EHD3, PLAGL2, SETD6, MARCHF6, INPP5F, ARHGEF7, RHOQ, RNF215, KSR2, ARHGEF33, OR13C2, EWSR1, SKIL, PERP, WDR11, RAB36, ELOVL4, UGGT2, PKDCC, TAS2R1, TFDP1, DNMT3L, LRRC34, IGSF11, NR1I2, IQCB1, GAS2L1, TRIO, TFF2, HSPA12B, CCM2L, GNAO1, ATP6V0A2, ARL6IP4, DUSP26, SNAP29, KRABD3, SEC31B, GALNT12, EHHADH, RAB35, SERAC1, DNTT, LSM1, SLC18A1, C2orf80, ASIC3, ANK1, ZDHHC14, CNNM2, THADA, FAM178B, CCDC28A, SEC24B, SPMIP8, GTF2E1, FCHSD1, PCED1A, HTR3C, CDK5, ARPC2, SLC38A7, FBXL15, LETM2, PLEKHA2, TMEM132B, AFF3, C6orf120, SLC68A1, ADAM12, ENC1, DOCK10, SETD1B, SUDS3, FFAR4, VWC2L, CPXM2, AOC1, PGAM1, PGLYRP1, GIMAP6, RUFY4, PPIL4, CNNM4, MKKS, USP34, ADAM28, CNTN5, CCDC117, RAB23, MAVS, CALHM1, WSB2, SORBS3, ZNF510, SOX2, GCN1, RANBP1, GNB1L, ASPHD2, C19orf44, GALNT7, SART3, CH25H, ADRB3, NDUFB4, EXOSC1, LRPPRC, SLC20A2, CCDC102A, ZNF462, NDST4, VPS29, HRG, RPP30, CFAP43, TAF5, PHC3, SCARB1, NMS, DAW1, RAD23B, TUBA3C, HIP1R, TXNRD2, UBE2N, ADGRF5, HMGN3, ERG, CNKSR3, SRXN1, GTF2H2, CCDC125, PLCB1, FBRSL1, BCKDHB, BCS1L, INTS12, ABCC2, SFR1, HORMAD2, NT5C2, ZNF366, C10orf90, C20orf96, CFAP90, TFF3, CCDC110, SLC35G1, RNF34, FXR1, PCDH1, TMEM74B, FBP1, PTPRN2, NCEH1, CRIPT, SLITRK3, ADORA2A, GIMAP1, VRK2, ERMARD, ALPK1, CCDC85A, MMP11, ERCC6L2, HADH, TBCK, SEZ6L, PKHD1, OTULINL, ADAM32, MRPS9, GHSR, SMPDL3A, DELE1, IL31, CYP2C18, AVP, IGFL3, MORN4, DENR, HEBP2, INSIG1, SMIM19, SLC36A4, PCID2, MAP3K2, TM2D2, CEP68, GTF2E2, MCFD2, TSSK2, PGAP4, THEMIS, TMEM116, CEP19, R3HCC1, RMND1, ABCB8, POFUT1, ARHGAP42, PLEKHH2, SLC8B1, CABIN1, ELOVL6, MDN1, STPG2, FAM110A, LHPP, SPEF1, SI, NPS, HIC2, ADGRG3, TCTN1, GRM1, RILPL2, WDFY4, TACC2, TDRD6, ANK2, RNF149, RAET1E, NPNT, KCNJ15, PPP3CA, CCDC60, DZIP1, SORBS2, RPL31, UBE3D, DRC7, LHFPL7, CDCA2, RAP1GDS1, VDAC3, DRGX, EPM2A, CUL4A, FANK1, LARS1, SACK1B, SPATS1, PAK2, PIWIL2, MORN3, LARP7, ITPA, CDC16, SYNE1, ZNF862, MTRES1, IFT81, BCL11A, AKAP12, SNRPB, DSCAM, GJE1, NAXD, PPA2, ZNF319, PCMT1, ARL3, CYP26A1, ZFP36L2, ARHGAP22, CAMK2D, TPST2, ATG9A, PLD1, NUDT6, TBX1, CLGN, SH2B3, DCTD, DPYSL2, TTC28, DEUP1, IDH3B, NWD1, ATP6V1E2, BPIFB4, ETV5, TCTN2, RNF14, SNX9, ZNF777, NOP56, USB1, MAP3K13, NRXN1, ANKRD37, BORCS7, BARD1, ALDH18A1, REPS1, SPACA7, SYNJ2, LZTS3, GINS4, EP400, UCP1, EPS15L1, EFCAB8, ZNF189, EPCAM, PCGF6, TGM6, SUN5, ARHGAP18, INTS10, FRG1, MARVELD2, PPTC7, SLC3A1, DNMBP, ZNF142, GIT2, SMARCD3, HECTD2, KHDRBS2, PLA2G3, PPIL2, WDR4, NEFL, SVOP, DAPK1, ANAPC5, DYNC2LI1, CFAP96, VPS33A, EHBP1, TMEM17, COL17A1, AFTPH, GAB1, DYRK1A, UNC13C, PPP1R2, HIVEP2, ABRACL, NRSN2, CYP27A1, UBE3B, CHST10, DGKG, UBASH3A, PANK2, TMC2, IRX4, RAB32, UGP2, CRKL, BKGD, HDDC2, HGD, TGFBRAP1, ZNF451, MED13L, SLC35E1, GIMD1, SLC7A11, PEBP4, ROS1, WDR86, NPAS2, CUEDC2, GOPC, NKX1-2, FBXO21, PFKL, EGF, ICE1, FANCF, ATE1, COL4A1, STK11IP, JADE1, TMEM181, SLC4A3, STX17, EIF2B5, B4GALT4, SLC4A11, SNRPD3, NMD3, AP2M1, NEURL1, NSFL1C, DNAAF9, CYP4F8, PLEKHB2, UNC5D, ACTR1A, UXS1, NUBPL, P2RX7, DOCK1, CABP7, FBXO30, ATP6V0E2, CHST15, EAF2, NFKB1, SOX12, TTC7A, PLLP, DZIP3, CEP295, PCBP3, ZNF703, MAP6D1, MYCT1, AOPEP, CD2AP, MSI1, FKTN, SRRM4, TMED2, TMPRSS2, MCM9, NF2, DHX57, BRAP, AGPAT3, NT5DC1, SMPD4, FSD1L, CX3CL1, NDUFS6, TMEM176B, EBF2, ATRN, TEX29, ACACB, ABCB6, PSME4, NIFK, PRKCE, NKX2-6, BLNK, CD80, PRR14L, CFAP97, POGLUT1, CMKLR1, CHPF2, COX4I2, FRA10AC1, SLC9A2, CFAP65, EIF4A2, SLC5A1, SNAP91, CWF19L1, KCTD10, STAMBPL1, UFD1, YPEL1, MED10, EIF5A2, SH2D4A, SLC44A1, CFAP251, SH3PXD2A, BIN3, MNX1, FAM162A, TIMMDC1, HAAO, WDR72, HNRNPLL, NUDT21, ZNF70, KIF20B, SGSM1, ERCC6, ANKZF1, AHSG, PI4KA, TMEM273, SPTBN1, PTPRK, FAM53B, ME1, CRYBB1, TMEM233, ESR1, MELTF, GRTP1, TMEM132D, CDC25B, TEX10, CYP17A1, MTNR1B, VPREB1, XKR7, EPB41L2, TPX2, ING2, ASAH1, FSTL1, AIG1, RTN4, RBM19, HRK, CASP8AP2, RTP4, PHIP, ZC3H12D, ECRG4, ASIC4, PEX5L, ZNF664, ADIPOQ, PIWIL1, OBSL1, NAA25, PLA2G2C, SERPIND1, TNIK, MZT2B, UGCG, PLA2G2D, OCLN, ANKRD33B, RHBDD3, KMT5A, BRI3BP, SUSD2, KCNU1, RAD17, CFI, LIF, DDX51, NFKB2, MANBA, UFSP2, PAPOLG, GSTO2, SORBS1, PDGFRL, XPO7, CUL3, RSPH3, CCDC88A, ZNF84, ADGRA2, SSH1, TRAM2, VSTM5, MSH6, UBC, MARCO, CDK5RAP1, GAS6, RNF122, C4orf33, PPP4R3B, EMID1, ERP29, RABL3, DNMT3B, PUS10, CHCHD10, FBXO11, OSTC, AKAP7, ZNF467, STK35, NCOA7, BCHE, BAAT, COMT, INPP4B, MYOF, WRN, ACTA2, FBXO25, DKK4, VWA5B2, MYOZ2, RNF185, SCLT1, SPECC1L, MORN2, PIKFYVE, PARP14, GPAT4, POPDC2, NUDT18, MAPK1, AMFR, MCF2L, COA5, SETD7, AAMP, LRRC43, MEP1A, ADAM33, CSGALNACT1, ADCY2, PPRC1, ARID1B, HSH2D, RRP12, LHX5, FASTKD5, KLHL22, MKI67, BICDL1, ALDH2, PKIB, SST, NYAP2, PSD, CHEK2, RELL2, NXPH2, SH3BGRL2, HELLS, CDKN2AIP, GALNT11, INVS, S100B, OXER1, CHFR, NEK7, THAP7, SUPT3H, SLC7A14, IL1R2, CENPH, SLC11A1, PATZ1, IKZF5, EZR, FBP2, PRXL2C, CARS2, CHAC2, GNPDA1, GSTCD, MAN1A1, MYO1H, CASP14, ATL2, PLCD4, ZNF367, ELP1, RBPMS, SF3A1, UBTD1, CAPN11, SENP5, CNTNAP5, KCNIP2, PRKG1, TTK, TRMT11, ELMOD2, CLASP1, WSCD2, ADGRG1, RSRC2, IDH1, ENPP5, RNFT2, PLPP4, CYP4F3, COL10A1, NUP43, SCD, ALG2, BPIFB6, ELOVL3, OR13C4, MRPL40, KCNA5, PSTK, FAM216A, DOK2, ST6GAL2, RAN, PEBP1, CES5A, PDSS2, PPM1F, ZCCHC3, REEP4, CRLS1, ATP4B, VPS26C, DMBT1, TBC1D32, COL4A2, SFXN2, LRRIQ4, PCDHGB1, SLC2A11, MAGEF1, KCNH2, TMEM255B, FAM149A, CCT4, CRACDL, PXN, FHIP2B, REV1, ACAP2, PPP2CB, TNFRSF21, ATP5MK, SVEP1, CCT5, EPB41L4B, SPRY4, CFAP91, CCDC61, MT4, RFC4, CSTF2T, PLA2G5, ENTPD1, PPP5C, XRCC2, SLC35B2, PRKCI, THUMPD2, GBX1, ANKRD22, FAM124B, ZMAT4, FGFR1, PDE9A, VGLL2, PDCD2, CHAMP1, ADAM18, TUBA3E, NOS1, CRYGS, SLC25A28, SLC18A3, PSMD9, HSF2BP, CD180, MTIF2, TM9SF4, HM13, R3HCC1L, GRIK2, RSPO3, ACSL1, BCCIP, BMP1, TACC1, GRK3, IRX2, POU3F3, TSN, TTC14, CACUL1, BRD4, CRYBB3, SLC9D1, GATC, PAPSS1, PTGR1, NLGN1, ZRANB1, ECHDC1, DNAJB6, KLKB1, SRBD1, RASA3, BEND3, ANAPC7, SDCBP2, ZFP42, GOLGA7B, CNNM3, AP1M1, TBL1XR1, CHAT, SLC4A2, BLOC1S2, RFC5, SCOC, ANKEF1, MPHOSPH9, MAPRE1, SLC23A3, PCDHB4, CASR, CCL17, SIX2, CRYBB2, USP30, P2RX4, CYP27C1, KCNK12, PLPPR1, STK36, FNDC1, BACH2, PNPT1, CCDC39, TSPYL4, RPS17, BRF2, SVIP, TENM3, PLA2G2F, MYNN, COX15, RHEB, TRMT2A, TSPYL1, NOS3, FABP2, SIK1, ATP6V1B2, ENTPD7, TRIM8, DNAJC25, GSK3B, ARHGAP31, USP37, ORAI1, PLAGL1, GIMAP8, DLG1, HMX2, HR, NUS1, DPP6, ARHGEF4, CCDC116, STN1, SLC25A2, SMIM7, GMPPA, FER1L5, LRRC7, BCL7A, C10orf62, FRRS1L, OAT, WNT8B, ERCC3, HMX3, CLHC1, MN1, C6orf58, TESC, RBM27, TBC1D20, CRYGN, HTR5A, DKK2, ZNF140, LRRC74B, TPD52L1, BPIFB3, RIPPLY2, LRRC18, HSF2, BAG4, GFRAL, SNRNP35, PIGF, ZHX2, RAB8A, GLB1L, CDKL4, SAMD3, SF3B5, ST6GAL1, PHETA1, SEC62, MRPL36, GJA10, TMEM63B, GEMIN6, PTCH1, LRRC31, PDYN, CXXC4, FAM161A, PLAC8L1, LRIT3, B3GNT4, ZFAND2B, ESS2, FAT1, BLTP1, PCDHGA1, SPATA16, KPNA1, EPAS1, WWC2, GAS2, FAM222A, ARL2BP, DGCR2, ICOSLG, PTH2R, WBP1L, TMEM212, ERBB4, COL21A1, TMEM38A, RAB11FIP1, EIF3A, UNC5C, PITX3, BTF3, TCF15, HS3ST5, LAMP1, PPM1B, SLC9B2, RPS27A, GUCA1C, MMP2, NEUROG2, LIPA, MAP1B, ABCB9, ZCCHC8, TUBGCP3, CSNK2A1, NSD3, MLXIP, TMEM120B, MTCL3, CYLC2, SIRT4, HHEX, ADGRG6, ECE2, RFLNA, PCDH18, DENND10, LATS1, PNMA2, ALKBH2, SRRD, PLA2G1B, ZNF483, ZDHHC8, CHERP, SIRPB2, LOXL2, SLIT1, PAK5, CPNE2, ABCC4, ITPRIP, CYB5R4, HSPBAP1, B3GNT2, ABCA1, MTHFD1L, KDM2B, PHACTR2, FASTKD3, FAT3, DIABLO, ANKRD2, PLCB4, ABITRAM, MRAP2, ARHGAP26, ROPN1L, DHX37, TMEM242, SLC25A4, CISD2, TRIB3, CCDC92, AKAP8L, NCK2, B3GALNT1, DCT, BAG3, LONRF2, BMP5, TMEM119, SEC24D, DLL1, ZNF605, RTP1, SNAP25, BTBD16, INA, JAG1, TEX15, UPK1B, GAR1, PCNT, UTP15, LCA5, TSLIG2, SMTN, POMK, ELF2, NUP93, DGCR8, CAMK2N2, PCDHGC5, DNAJC19, CDC14B, CYP2U1, RBCK1, AARS2, VIPR2, SEMA4C, TNFAIP3, ADGRD1, YWHAH, BACE2, PELI1, IGSF5, SPRED2, XPO1, CUX2, RPLP0, NHSL1, TET2, C3orf70, HGSNAT, SORCS3, OLIG3, PDLIM1, CCNB1, P2RX6, PHF10, SASH1, C9orf152, ZMAT5, MAP3K7, TMPRSS3, BDP1, CEP55, CLIP1, NSUN2, HMGCLL1, NMBR, PWP2, KLF4, VIL1, TBP, HSPB8, KREMEN1, TFIP11, FBXW8, ARAP3, DNAJC3, DDHD2, CTNND2, MCUB, USP53, PLCE1, MRPS27, TRAPPC11, FRK, HDAC2, HTRA1, TMBIM1, TFAP2B, UGT8, HACL2, CLDN10, SAMD7, CLIC5, CENPU, PUS1, KCNJ6, DUSP18, FBXO5, SLC7A2, GOLGB1, TRAM1L1, HCK, MRPL50, PSD3, RCAN2, SEMA5A, CFAP263, PRELID2, RTP2, FGF1, CSTA, GLTP, ADAMTS16, ZDHHC16, PRKAG2, GPBP1, PCDH12, HOGA1, DNAJB2, WNT10A, ARVCF, CDK5R2, CUZD1, KCTD9, TRAFD1, HTR3D, RAD9B, ZFYVE27, SBNO1, PYROXD2, BIN1, CCL22, DTD2, ZWINT, PDE6C, IGF2BP2, DCBLD1, CALHM2, PXMP2, TNPO1, ASXL1, C22orf39, EDRF1, SLC1A6, BRWD1, UBXN8, LOXL4, IKZF2, ANKRD39, TAL2, SLC30A5, C22orf15, SDSL, PNKD, CCL20, HECTD4, ECPAS, RPS27L, IRX5, ERLIN2, CTBP2, HPS1, COMMD7, CNOT9, PHF14, PPP1R21, REM1, PKD2L1, PAXIP1, GPR160, SLC37A1, RRP1B, BMPR1B, AP1B1, TMEM131, TMEM182, LRRC58, ACTL7A, PPP2R2B, PRSS54, SEC23IP, BBS2, IKBKB, SFXN4, CHRNB3, GNRH1, AFG2A, SYDE1, BDH1
Column: 12864_2018_4916_MOESM7_ESM.xlsx-Table_S1c-Unnamed_3

Genes (1608): MNX1, PPA2, BDH1, SPRY4, ANKRD10, DLL1, POLR3D, NPAS2, CRYGS, SLC9A2, PHACTR2, SLC67A2, BRD4, PWP2, VWA3B, STX11, EPB41L4B, RELL2, DCT, DIAPH1, ST6GAL1, OR13C2, KLHL22, OSM, DTX3L, JADE1, PGR, GSK3B, CLIP1, SRBD1, SRSF7, HSF2BP, TCHP, VPREB3, R3HCC1L, PITX3, PCDHB1, UNC13C, NCK2, TRAPPC11, ERLIN1, MAP4K3, ACADSB, SEC62, HOGA1, DEFB118, TSPYL4, PFKL, MAPRE1, TEX15, LPL, ING2, ASIC3, TENT4A, PLEKHG1, EWSR1, EEF1B2, VWA5B2, INSYN2A, R3HCC1, AAMP, ZDHHC16, PDCL3, PIGF, ATP6V1B2, IWS1, SIK1, HCK, SLC1A4, VWC2L, XKR7, IDH1, FRG1, WDFY4, CCDC39, OR13F1, TEX36, TTC7A, PPP1R21, CIB3, ADAD1, SAMD3, SLC35F1, HSH2D, NEK7, PGLYRP1, PRIMPOL, B3GNT2, ARHGEF28, NIPSNAP1, SPMIP8, TNFSF10, MCM9, PLAC8L1, EXOSC1, ERBB4, CRYBA4, TMEM176A, WWC2, SEC24B, BEND3, FETUB, CNNM1, LONRF2, PCM1, CDK5R2, IL1R2, SFXN2, TXLNB, CHRNA6, ATG9A, REV1, SERAC1, UBE3C, CEP68, HOOK3, GPR17, ANKRD66, AIMP1, GPR156, NDRG4, RFX8, PGAM1, FAT3, HPD, HSD17B3, HPS4, CD86, DGKG, GJA10, MAP3K2, NIFK, FNDC3B, SMIM19, NFKB2, BRI3BP, PRKAG3, ANKRD39, GINS3, SASH1, RPP30, CEP295, ABCA12, ADAM7, GCN1, YEATS2, UBE3D, CTNNAL1, ICOS, UBE2QL1, PLCE1, HORMAD2, CASP14, DEFB116, DGCR6L, ASB10, ARFGEF3, TULP4, KREMEN1, GOLGA3, COL15A1, MRPL50, GLI2, TMEM178A, UPF3A, RNF20, AOC1, SLC25A4, CXCR1, EML6, GIT2, ALDH18A1, GIMAP8, TBP, UXS1, PTPRA, HMGCLL1, MTIF2, GFRA2, SETD7, MYO7B, NT5C2, MDN1, BCCIP, CMKLR1, PTPRK, MCM8, LCA5, UTRN, CNPPD1, PDLIM2, P2RX7, PLA2G2F, RHEB, TMC2, ORAI1, SLC35E1, RAN, LIPJ, GUCD1, IDH3B, GOT1L1, GIMAP1, CYP2C18, FAM162A, CACUL1, TAF1D, CHERP, CYP4F22, NOX3, HHEX, UFD1, BPIFB6, MYOF, XDH, MAP3K7, BPIFA2, HDAC3, PSTK, TBL1XR1, AKAP12, BMP5, CYP17A1, IKBKB, LRRC27, TMEM132B, F7, GOLGB1, RPS27A, CDC25B, TGFBR1, PTCH1, SLC5A1, SRXN1, VDAC3, ZNF703, ZNF462, CALHM3, DEFB121, CYP27A1, PDXK, NXPH2, AS3MT, SMPD4, SLC68A1, FAM204A, ZFP36L2, BAG3, PCDH12, ADGRG3, KLKB1, EPHA7, SUPT3H, CUEDC2, DNAJC19, PLEKHA1, MYLK2, NDUFV3, TMEM17, UBE3B, TMEM38B, GYPC, ANKEF1, PHIP, DRG1, DNAH5, VPS26C, CD180, KSR2, ACTRT3, TMEM39A, CPN1, STX17, ATE1, NOC3L, TFF1, MORN3, HEBP2, SF3A1, RSPH14, USP53, TRDN, CTNND2, NF2, EIF4A2, ZNF483, CASR, GPR26, GPR33, DEPDC5, TAOK3, MYCT1, EPS15L1, CCDC117, MRPL14, CFAP43, NSD3, ACTR1A, EIF5A2, LETM2, PDRG1, TMED2, NUBPL, SPTBN1, EBF4, MAP4K4, CYB5R4, MAN1A1, EHBP1, SKIL, CD80, DOCK10, TMEM132D, TM9SF3, ZNF268, DOK2, BEND6, SIX2, RPL31, HABP4, OXER1, HSPB8, DRC11L, MRPL36, STXBP5L, CCT5, EDRF1, SLC44A1, GTF2H2, TCN2, PLCB4, IGSF11, PRIM2, CDKN2AIP, CEP85L, VTA1, GAB1, PDLIM3, ADGB, CXCR4, LZTS1, OCLN, CALHM1, PI4KA, KCNA5, BPIFA1, FBXL15, ABCG1, CDK5RAP1, AMFR, ECPAS, FCHO2, MAPK8, BIN1, TET2, CCT4, FRA10AC1, NSUN2, ZNF367, RTP4, FBXO21, DKK2, MEIS1, INSIG1, FBP1, HSCB, NOS3, FRK, PLBD2, CLHC1, SFRP5, CALR3, ZMAT5, NUDT18, RAD9B, ABCC4, CES1, PRSS12, NEFL, DZIP3, LHPP, NOCT, EGR3, MANBA, DTD2, TNIK, LZTR1, WNT10A, TAF9, SBNO1, ARHGAP31, ADGRF1, TEX29, MAP3K13, PLAGL1, CENPE, PIK3R1, PLPP5, MRPS27, MZT2B, DAW1, ANKLE2, SLC8A1, CLRN3, SFI1, SLC52A3, HR, ASIC4, SELPLG, MMP2, ADGRD1, SLC7A11, PIGX, CPXM1, NMD3, TMEM38A, THEMIS, ABRAXAS2, VPS8, DOCK1, TAB2, TPD52L1, BANK1, BCHE, KRABD3, RRP1B, MORC2, RPL22L1, EHD3, MAPKAPK5, SST, KHDRBS2, SLC39A14, LHFPL7, TAF7, TCTN1, INA, IRF2, TCERG1, PPP2CB, CYLC2, EIF4ENIF1, TFF3, CNTN5, ULK1, DIABLO, PCDH1, CUTC, SNX9, PIWIL2, TMEM242, SEC24D, TRIM8, GATC, SERPIND1, ABCC5, LIPM, SLC20A2, STK32A, ISCU, ADAMTS16, DRGX, CNOT11, BIN3, SPTSSB, VGLL2, LPCAT2, PUS1, BRWD1, UBE2J1, BORCS7, TBX5, NUDT6, ACYP2, ZNF518A, SFSWAP, PLEKHH2, SLC25A27, CLIC5, PDE9A, REM1, FANCC, PPP1R14C, FERMT1, TENM3, EZR, THAP7, AP1M1, PAX2, WNT6, ANKRD13A, SLC8B1, RNF149, DUSP26, CNNM4, FAS, GBF1, BMP2, SIGLEC1, ADGRF4, PIK3IP1, FAM184A, YDJC, CCDC62, GAS2, GPR160, EFEMP1, STK16, NUP43, TRIML2, PDCD11, CHAMP1, DSCAM, PRKCI, CABIN1, GAL3ST1, FAM110A, CTBP2, PEBP4, ABCA1, IGSF5, TBC1D8, KCTD9, HTRA4, INPP4A, ICOSLG, HSPA12B, CCDC170, CFAP97, BLOC1S2, SUDS3, RNF150, UBC, COX17, ATP5MK, LAMP5, NOAZFP, GRIN3A, CHMP7, SPEG, RAD17, ADGRG6, GAS2L1, STPG2, CHPF, UROS, SLC25A28, RTP2, DNTT, BCKDHB, ADAM9, ANGPT4, GSR, AP2M1, MKKS, FSD1L, GRM1, NUDT21, SYDE1, UNG, EHHADH, GALNT12, ATP11A, SLC9D1, SNAP91, LEF1, DPYSL2, POFUT1, PAK5, CDC14B, HCRTR2, DNMT3L, RAB23, DCPH1, MSH6, MED13L, STON1, DEFB129, ABCG8, SLC4A3, SLC36A4, BLNK, SLC12A3, ZNF26, TBCCD1, SGSM1, RBCK1, ARL3, AKAP8, HECA, CCDC92, ANAPC7, RFC5, MCFD2, TMEM120B, RWDD4, ZNF510, ZDHHC8, EIF2B5, SCAF8, ME1, PISD, CLTCL1, SNPH, RARRES2, TTK, DMBT1, MASP1, LHCGR, CNOT1, CCDC157, HCLS1, ARHGAP19, EP400, SCD, ANK1, EGF, SLC25A1, PDGFRL, DEUP1, PKIB, CHUK, SMARCB1, FKTN, AFG2A, CLVS2, CCDC116, FGF17, RSRC2, POMK, TFAP2B, PURG, INPP5J, AP1B1, DNAJC25, VIL1, ASF1A, P2RX4, TBC1D32, DNPEP, ARSJ, TFDP1, SH3RF2, MX2, CNKSR3, ALG3, USP38, CTDSP1, KIF3B, ATPSCKMT, RFLNA, SETD1B, PEX5L, CCDC88A, TMEM151B, SYNE1, TNPO1, ZNF70, AMER3, RBM19, TBC1D10A, NEUROG2, EIF4EBP1, LARS1, AVP, PAPSS1, LRRC74B, KCNA1, SLC35D2, ADORA2A, TFIP11, HIP1R, BDP1, SENP2, PCMT1, RTP1, TMEM247, STAMBPL1, ADRB3, OAT, CDKL4, TACC2, MARCO, BPIFB2, PPP3CA, UBTD1, TPX2, TMEM131, NFKB1, CHRNB3, VSIG10, HM13, STOX2, NEURL1, SRSF9, LOXL4, ADAM32, RNF25, GOT1, ACTR1B, DELE1, INPP5F, PLCB1, NIPSNAP3A, NHEJ1, CFAP65, SLC30A5, GFRAL, RGS10, MEI4, KMT2C, OSBP2, PCBP3, MT2A, SF3B5, LZTS3, CXXC4, FER1L5, ADARB1, COQ9, ELOVL6, PSD, TLR3, TCTN3, CISD2, CCAR2, PPP3CC, RILPL2, ARHGAP18, CWF19L1, LGI3, IQCB1, MYO18B, CMBL, PCGF6, B3GALNT1, MARCHF6, SPRED2, USP30, CIAPIN1, PPTC7, CCDC60, GRIK2, PYROXD2, SEMA4C, HACE1, CRYGN, CDK7, SMIM7, PPP2R2A, ABCB8, GAS1, GRK1, AP1AR, ECHDC1, FASTKD3, ERMARD, HGD, STK11IP, ADAM12, GPBAR1, BTBD16, MRPS26, TBC1D20, RILPL1, RASL10A, ANKZF1, KCNJ6, AGPAT3, TMEM119, HRK, TM9SF4, MCUB, PRKAG2, ADGRF5, PTPRE, ACTA2, AP3M2, PERP, PRR14L, ARAP3, PRDX3, SOX12, NRG1, CDC45, SMARCD3, MDH1, TGDS, STAR, ASCC3, KATNA1, IL15, TPST2, TTC14, ATXN2, CIP2A, GMPPA, NRXN1, CRYBB3, HELT, CAMKMT, TRA2B, NAA25, MAK16, ANAPC5, FFAR4, CHST10, EML4, ENPEP, ZNF664, UGCG, GRK3, DNMBP, ANKRD33B, RPLP0, STK36, BAG4, WSCD2, ZC2HC1B, TPM4, LIPA, MAP1B, ACSL1, PSME3IP1, ERCC3, CRYBB1, ZWINT, HPS6, MAPK1, SLC37A1, PSMC6, PDCD2, PKHD1, CASP8AP2, SPEF1, CENPW, REL, GNRH1, PNMA2, TMEM200A, LRIT3, CITED2, CNTNAP5, PRSS54, GTF2E2, PLAGL2, TAS2R1, CSGALNACT1, PPIL4, INVS, NWD1, ARL6IP4, ANKRD37, PGM3, DNAJB11, TAF5, BACE2, EIF2B1, ERLIN2, ZNF142, NOP56, ZNF451, B4GALT4, SLC7A2, TIAL1, RAB20, LSM1, SART3, GSTCD, LRRC7, DST, CENPU, STN1, PES1, FASTK, WRN, NEFH, FSHR, NAALADL2, PCID2, POU4F3, AP5S1, AARS2, MSH2, ABCC2, LHX5, WDR5B, HPS1, UBE2L3, CRLS1, BCL11A, ZNF605, WDR72, PAK2, TSSK2, SLIT1, ELOVL3, SORCS3, GNB1L, SEC14L2, FBXO25, ASH2L, CORO1C, REPS1, KLHL24, TDRD6, BPIFB3, GNAO1, RUFY4, KCNIP2, ASB3, BMP1, HIC2, GRTP1, ZNF596, LIF, ENTPD1, DERL3, DHX32, ACTL7A, SOS1, CFAP263, AFF3, FAM3B, BCL7A, AKAP7, DPP6, NKX1-2, ANKRD1, ACTR2, TSN, ENPP4, GNAZ, CHST15, DPYSL3, SCARB1, MAST4, ZNF782, WIZ, FAM222A, FBXO30, SOCS5, FBXO5, UNC5C, FAT1, VPS54, PREPL, RNFT2, ARHGAP26, CCT8L2, PLPPR1, KAT6A, CARTPT, COMT, WDR11, PROC, CCDC179, LAMP1, TRIML1, SRRD, SSH1, PSMD9, ASCC2, ITPA, SENP5, POPDC2, PCNT, LRRC18, SH3PXD2A, MTCL3, FNDC1, MMAB, SRD5A1, HIF1AN, XBP1, TEX10, ACTL7B, ARL2BP, ALKBH2, MX1, SEC23IP, PDSS2, VIP, GRXCR2, DRC7, ATP2A2, LRRC31, LIPH, DUSP18, OGFOD1, RAB1A, KCNH2, AIG1, CCDC25, SNX25, VIPR2, UPB1, CTSV, LRRIQ4, LIPF, PGAP4, ALPK1, LTV1, BUB3, ARVCF, CUX2, WNT8B, CH25H, MGARP, WDPCP, ADGRA2, INTS12, KCTD10, IGF2BP2, CXCR2, BAAT, SLC4A2, GEMIN6, SLC1A6, PRNP, ABCF3, SPOPL, UQCR10, CAMK2N2, NLRC5, GOPC, NCKAP5, COL10A1, ATL2, COX5B, CEP162, TGIF1, CCDC110, CLDN24, SLC35B2, APOD, PLA2G3, COMMD1, PPP1R3C, DENND10, CATIP, CNOT9, NCAPG2, COL21A1, CAMKK2, RPL39, NUS1, BPIFA3, NCEH1, KCNMB2, VPS16, TMEM233, FOXN2, ZNF319, ENTPD4, KIF20B, RSPH1, RND3, XPO7, RHOBTB2, DRC5, HSPBAP1, PTPN3, FAM24B, PPP1R2, BDH2, SPTLC3, XPO1, PPM1B, TTI2, ALDH2, ARHGEF33, PSMF1, SLC2A2, FANCF, ZHX2, ELP1, PPM1L, RIMBP2, LIMS2, LOXL2, THSD7A, USP34, CRIPT, IRX5, LARP7, KCNK12, LRRN4, TIMMDC1, NDFIP1, ADRA1D, DVL3, EPHB3, CCL20, OGA, DEFB124, RTN4, STC1, CHEK2, PARP9, SLC4A11, CRYGA, TRAFD1, MVK, PARP14, RAB35, MT4, PALM2AKAP2, SNAP25, PARP15, PARG, PTGR1, CCNB1, MYOZ2, COL17A1, CUZD1, MTUS1, ANKRA2, EAF2, NCBP2, PAXIP1, RFC4, ALG2, PLA2G7, SFR1, VPS29, SEMA5A, MED26, TMEM245, EMID1, ANK2, OSTC, BBS12, HGSNAT, PTPRN2, ABCG5, ATP4B, FABP7, NOTCH3, HVCN1, ELOVL4, DAPK1, GALNT11, TMEM63B, ETAA1, MRAP2, RAB8A, TACC1, TTLL9, F11, SYNPO2, BTF3, GIMD1, SNRPD3, FCHSD1, TCTN2, RAD23B, CRACDL, CDCA2, TGFBRAP1, RRP12, SMOX, PARL, FBXO11, SH2B3, PLA2G1B, PIKFYVE, RBP4, ADPRH, SMPDL3A, SLC35E4, SLC18A3, HCAR1, OTULIN, ELF2, PPP2R2B, DAO, RGS17, THADA, CLDN10, FGF1, NUB1, POFUT3, HMGN1, SFRP1, ST6GAL2, SEC31B, GUCA1C, ACTR3B, RSPH3, PRKAB1, DHX37, TRIAP1, DLG1, NUP93, PCDH10, UFSP2, CAMK2D, ALDOB, ZNF777, SLC3A1, PPM1F, EBF2, ZNF189, TRMT2A, CCL17, OLIG3, PDLIM5, PUS10, FAM53B, TMEM116, FBXO40, SPAG16, WDR4, ATRN, INTS10, ADCY2, PRELID2, HTR7, MCCC2, LRP2BP, MAVS, SCLT1, GTF2E1, IDO2, SLITRK3, PLEKHA2, RHBDD3, CRKL, PKDCC, RAP1GDS1, RRP1, PATZ1, GIMAP7, JAG1, ARHGEF7, PGLYRP2, ASXL1, VRK2, OTOL1, SYTL3, SNAP29, OGFOD2, CHFR, RRH, KDM2B, EPB41L2, CFAP91, TGM6, PLCD4, IKZF5, RASAL3, INPP4B, FAM149A, FGL1, ACAP2, HRG, MLXIP, PXMP2, PELI1, TMEM212, SLC11A1, ASPHD2, PDE5A, ABITRAM, TCF15, HS3ST5, MTHFD1L, POLR2C, ANKRD2, FASTKD5, TRIB3, GOLGA7, PLA2G5, RHOF, PSD3, PPRC1, FAM124B, NHSL1, ZDHHC14, SLC7A4, SEZ6L, WDR86, DDX51, HMX2, DNMT3B, THAP1, ZRANB1, PDYN, ZCCHC8, CDC5L, MED17, ZNF10, HIVEP2, SLC6A2, PHF10, MPHOSPH9, BPIFB1, CPNE2, NRSN2, MYO1H, PTH2R, CLASP1, ADAM28, TRIO, TTC28, ADAMDEC1, ELMOD2, CHCHD10, CEP55, NMBR, UGP2, DEFB128, ABRACL, CFAP58, LRP11, NSFL1C, RSPRY1, SETD6, GTF2H5, STK35, AHSG, GPR151, CALHM2, EFCAB8, GABRR2, CASP3, PCED1A, DOK4, SNRNP35, MCF2L, LIMK2, ESS2, TFCP2L1, BRF2, AFTPH, SLC38A7, KNTC1, WSB2, ARHGEF38, ILDR1, SGMS2, RASA3, KPNA1, UBXN8, TAL2, GIMAP2, MMP21, PRSS35, ATP6V1G3, FOXI2, DEFB125, HECTD4, MTRR, HNRNPLL, SLC18A1, VPS33A, MT1E, TUBA4A, PLLP, RAB11FIP2, CARS2, ATP6V1E2, FGFR1, CSNK2A1, NYAP2, BRAP, ICE1, SMTN, NOS1, PCGF5, MARVELD2, GPBP1, CEP19, TRAPPC10, ESR1, TEKTL1, ZNRF3, NPNT, PITPNM2, THOC5, KCNJ15, ECE2, TRPV4, NDST4, BICDL1, FZD10, PTPRC, HACL2, SACK1B, ATP6V0A2, UBOX5, BAG2, SI, FAM168B, CDC16, ZNF140, CBFA2T2, DES, YPEL1, SVEP1, RNF14, KIFC3, CRTAC1, YWHAH, FGFR2, ECT2, SLC23A3, NOC4L, GINS4, POLE, MRPS9, DOCK5, PHC3, CCL22, CYP27C1, HTR5A, SRRM4, MTMR3, SLC15A2, CREG2, VSTM5, CLDN11, GPR45, EIF3A, CASP6, ENPP5, CLGN, ERCC6, DZIP1, SLC39A8, TMEM41A, SLC29A1, SORBS2, NDUFB4, RNLS, UGGT2, SH2D4A, F10, RAD21L1, SUFU, TM2D2, SOX2, GIMAP4, CFAP36, TUBGCP3, RBM27, POGLUT1, BCL2L1, CIT, NDUFS6, IL31, TRAT1, IL21, BLTP1, SEC61B, CCDC61, ASAH1, ADAM33, TOP3B, SLC2A11, CSTA, FOXN4, PITPNB, LATS1, CUL4A, PNKD, PAPOLG, DDX55, MEP1A, REEP4, DUSP15, IL2, PLAT, PITX2, GET3, MRPL40, OR7C2, DHX57, ROPN1L, SPECC1L, ETV5, FAM216A, BACH2, ADGRG5, IKZF2, IRAK1BP1, TMEM176B, LRPPRC, TXNRD2, FANK1, ADIPOQ, RBPMS, TAGAP, CUL3, SLK, NCOA7, CYP26A1, RWDD2A, IRX2, SDCBP2, CPXM2, FABP2, MMS19, MGAT4A, FGF2, TBCK, LMAN2L, DNAJB6, ZNF862, LGI1, PRND, ENTPD7, SLC7A14, CD2AP, DOP1A, KCNU1, UGT8, CCDC28A, TNFAIP3, FHL2, SPACA7, DYNC2LI1, POLB, USP37, PRLHR, PRKCE, NDST3, SNRPB, PPIL2, CASTOR1, MYNN, DKK4, KIAA1671, SDSL, SFTPC, RNF146, SPATA16, GRK5, PLEKHB2, DNAJC3, THUMPD2, DGCR2, CRYBB2, CABP7, PCDH18, TRAM1L1, IFT81, HELLS, SERINC1, COMMD7, SIRT4, PPP4R3B, ZMAT4, DEFB119, SUSD2, ABCB9, ENPP6, UBE2N, AKAP8L, MMP11, TGM3, RANBP1, ENC1, WBP1L, GLB1L, GALM, ERG, FAM120B, RNF185, EPAS1, TRMT11, GAS6, SAMD7, GNPDA1, FHIP2B, PRXL2C, XRCC2, MED15, ROS1, BMPR1B, FXR1, PLA2G12A, UPK1B, ANKRD22, SHPRH, PKD2L1, ANKRD6, CCNJ, OGDHL, OTULINL, UBASH3A, TSPAN5, PIWIL1, ARHGAP42, TMEM182, PCP4, KANSL3, UTP15, MSI1, RCAN2, LPAR1, TNFRSF21, PSME4, AIRE, ACACB, CES5A, EXOC6
Column: 12864_2018_4916_MOESM7_ESM.xlsx-Table_S1c-Unnamed_9

Genes (21): DYNLRB1, NECAB3, GGT7, RALY, PXMP4, BPIFA3, PIGU, ACSS2, CBFA2T2, EIF2S2, ASIP, BPIFB1, CHMP4B, BPIFA1, AHCY, TP53INP2, NCOA6, SNTA1, CDK5RAP1, ZNF341, MAP1LC3A
Column: 12864_2018_4916_MOESM7_ESM.xlsx-Table_S2a-Unnamed_2

Genes (22): CDK5RAP1, CBFA2T2, SNTA1, ASIP, RALY, DYNLRB1, EIF2S2, ACSS2, ZNF341, PXMP4, BPIFA1, PIGU, BPIFA3, MAP1LC3A, TP53INP2, NECAB3, CHMP4B, BPIFB1, GGT7, NCOA6, AHCY, ITCH
Column: 12864_2018_4916_MOESM7_ESM.xlsx-Table_S2a-Unnamed_3

Genes (20): CHMP4B, CDK5RAP1, BPIFA1, ITCH, BPIFB1, RALY, AHCY, TP53INP2, PIGU, ZNF341, BPIFA3, GGT7, ACSS2, DYNLRB1, NECAB3, ASIP, EIF2S2, CBFA2T2, NCOA6, PXMP4
Column: 12864_2018_4916_MOESM7_ESM.xlsx-Table_S2a-Unnamed_9

Genes (23): SPATA2L, DNAAF1, KLHDC4, KCNG4, CPNE7, TCF25, ASPH, AJAP1, VPS9D1, SPIRE2, ADAD2, CEP104, DEF8, JPH3, CDH13, CDK10, PLCG2, SPATA33, CHMP1A, TAF1C, DFFB, C1orf174, DPEP1
Column: 12864_2018_4916_MOESM7_ESM.xlsx-Table_S3a-Unnamed_2

Genes (24): C1orf174, SPATA33, CDK10, DFFB, TAF1C, TCF25, CDH13, CHMP1A, KCNG4, ASPH, SPIRE2, CPNE7, AJAP1, PLCG2, DEF8, DNAAF1, TUBB3, JPH3, SPATA2L, CEP104, ADAD2, DPEP1, VPS9D1, KLHDC4
Column: 12864_2018_4916_MOESM7_ESM.xlsx-Table_S3a-Unnamed_3

Genes (19): DFFB, SPIRE2, CPNE7, DEF8, ADAD2, PLCG2, CEP104, AJAP1, JPH3, KCNG4, ASPH, TCF25, CHMP1A, SPATA2L, TUBB3, DNAAF1, DPEP1, CDK10, VPS9D1
Column: 12864_2018_4916_MOESM7_ESM.xlsx-Table_S3a-Unnamed_9

Genes (192): LRPPRC, CCDC102A, MGAT5, PIGX, PLEKHM3, MINDY1, TMEM163, MROH2A, TBC1D32, AKAP12, SETDB1, SERPINB10, TGM2, ZCCHC8, LSAMP, PKHD1, MGAT4D, PAPSS1, SCLT1, LRRK2, ABCG8, KHDRBS2, JADE1, MRPS10, FBXO21, TRERF1, PLA2G7, DYNC2LI1, GUCA1B, FASTKD3, TSHZ1, ANKRD45, TNR, RBM19, PDE3B, SOS1, PCDH12, DLG1, CCSER1, PEX5L, ETNPPL, STPG2, MTRR, RBMS3, TSN, KIAA0040, ABCG5, TRPM8, NAPB, TMEM242, CLGN, PRUNE1, KLHL20, ADGRG5, TNN, STRN, CCND3, RAB11FIP2, CFAP90, PCDH15, RPE65, CEP19, KCNJ6, ALPK1, RHOF, ASPH, NFKB1, FAT3, ELMOD2, AP1AR, HJURP, ZMAT4, CRYGB, LIX1, MELTF, CX3CL1, PTPRK, ANXA9, BLTP1, C6orf132, MARCO, PIK3R1, GSTCD, CPS1, NFATC1, RMND1, EPB41L1, BYSL, ADARB1, SLC25A27, UBXN4, FGF2, LCT, TIFA, ARHGEF38, BDH1, SERPINB2, ZBTB2, DLGAP4, COL25A1, ADCY2, NOS1, ABCC2, GZF1, TMEM120B, CYP39A1, RFTN2, ADAM12, RABL3, SETD1B, NIFK, PPM1B, RSRC2, FAM163A, DTX3L, HMCN1, SLC5A1, MAMDC2, PCDHAC2, GUCA1A, KLHL22, TAF8, INTS12, HGD, DEPDC1, ARHGEF33, PARP9, ATRNL1, MOB4, BCKDHB, HPD, DNAH10, NDUFB4, OSTC, SERPINB8, AAR2, PALM2AKAP2, BANF2, DELE1, LNPEP, UNC5C, NRROS, SNAP91, UST, PTGR3, CCL17, HEATR5B, NCF1, CACYBP, LEF1, TMEM132D, CLIC5, CRYGC, KIAA1755, CIAPIN1, MARCHF8, UCP1, SCOC, PDGFD, CBLN2, CCL22, GTF2I, RPL37, CCDC14, ALOX5, KPNA1, RRBP1, GLI2, TDRD6, MED20, LRP1B, ATP6V0A2, SLC5A4, AXIN2, ARHGAP42, PPHLN1, KNTC1, ACMSD, TNIK, PCSK2, HADH, C2orf80, CERS2, C2orf76, TXNDC9, PKDCC, TBX3, DNMBP, LYG1, PCDH1, ZNF777, MED15
Column: 12864_2018_4916_MOESM7_ESM.xlsx-Table_S3c-Unnamed_2

Paper: PMC6043967 (part 2 of 3)
